Source: Rummagene, which extracts columns of genes from supplementary tables. Genes are given as human symbols even where the study used another organism, and not in the table's order.

Genes (7): SIRT1 SIRT2 SIRT3 SIRT4 SIRT5 SIRT6 SIRT7
Column: OMCL2015-659687.nxml--Sirtuin
Caption: expression of sirtuins has been observed in mammalian ovaries, granulosa cells, oocytes, and embryos (**Table 1**)  Sirtuins and related functions in the ovarySIRT1SIRT2EmbryoSIRT3OocyteSIRT4SIRT5SIRT6SIRT7

Paper: PMC4436464
